Paper: PMC8420019
Source: Rummagene, which extracts columns of genes from supplementary tables. Genes are given as human symbols even where the study used another organism, and not in the table's order.

Column: 13072_2021_414_MOESM1_ESM.xlsx-genelist_withnames_DMG_qval001-gene
Caption: For GO analysis, differentially methylated genes (n = **1**)  Additional file 1: Table S1. Genes that were differentially methylated between ventricles from 9-month-old snapping turtles that were exposed to normoxia (N21) or hypoxia (H10) during embryonic development. Genes were classified as differentially methylated when they contained ≥ 1 differentially methylated region within their promoter and/or gene body at a q < 0.001
Genes (1217): A4GALT AATF ABAT ABCB5 ABCC5 ABCC6 ABCC8 ABCC9 ABHD2 ABL2 ABRACL ACAD11 ACADVL ACAT1 ACE2 ACER2 ACP1 ACSL6 ACSS1 ACTN1 ACTN2 ACTR2 ACYP2 ADAM22 ADAM23 ADAM9 ADAMTS14 ADAMTS15 ADAMTS17 ADAMTS7 ADAMTS9 ADARB1 ADCK1 ADCY2 ADCYAP1R1 ADD2 ADGRB1 ADH4 ADH5 ADRA1B AFAP1 AFAP1L2 AFF1 AFF2 AFG2A AGAP1 AGBL1 AGBL4 AGK AGPAT3 AGPS AGXT2 AHCY AHCYL1 AHCYL2 AKAP13 AKT1 AKT3 ALCAM ALG1 ALX3 AMOTL2 ANAPC7 ANGPT1 ANGPT4 ANK2 ANKFY1 ANKH ANKIB1 ANKRD11 ANKS1A ANKS1B ANO10 ANO5 ANO7 ANOS1 ANP32A ANTXR1 ANXA3 APBA1 APOBEC2 APPBP2 ARFGAP3 ARHGAP12 ARHGAP20 ARHGAP22 ARHGAP26 ARHGAP30 ARHGAP31 ARHGAP32 ARHGAP36 ARHGAP39 ARHGAP40 ARHGAP42 ARHGAP44 ARHGEF12 ARHGEF17 ARHGEF2 ARID4B ARIH1 ARMH4 ARNT ARPP21 ARSL ASAP1 ASB1 ASB2 ASIC5 ASL ASTL ASTN1 ASZ1 ATAD3A ATF6 ATG16L1 ATM ATP10D ATP2A3 ATP5F1A ATP6V0A1 ATP6V1B1 ATP8A1 ATP8A2 ATRN ATRNL1 ATXN1 AXIN1 B4GALT1 BABAM2 BAK1 BANK1 BANP BAZ2B BBOX1 BBS2 BBS9 BCAS1 BCAS4 BCAT1 BCHE BCL2L13 BFAR BICRA BIK BIRC6 BMP2K BMPR1B BNC2 BORCS5 BRAF BRD4 BRF1 BRF2 CABIN1 CABYR CACNA1B CACNA1C CACNA1G CACNA2D1 CACNA2D3 CACNB2 CADPS CALD1 CALN1 CAMKK1 CAMTA1 CAPN15 CAPS2 CARMIL1 CASTOR2 CAT CBX1 CCBE1 CCDC102B CCDC185 CCDC3 CCDC60 CCDC69 CCDC85C CCNB1IP1 CCP110 CCSER1 CD109 CD200 CD2AP CD44 CDC6 CDC73 CDH13 CDH18 CDH23 CDH26 CDH4 CDK3 CDK8 CDKAL1 CDR2 CEP20 CEPT1 CERS4 CFAP206 CFAP299 CFAP58 CFAP65 CFAP91 CFHR5 CHCHD3 CHD2 CHN1 CHN2 CHORDC1 CHRM3 CHRNA9 CHRNB3 CHST3 CIP2A CLEC16A CLIP2 CLK3 CLSTN1 CLTC CMTM3 CNKSR2 CNOT6 CNOT8 CNTLN CNTN4 CNTNAP2 COG2 COG6 COL11A1 COL13A1 COL15A1 COL18A1 COL23A1 COL24A1 COL5A1 COL6A1 COL8A1 COPB1 COQ6 CORO2A COX10 CPLX1 CPNE4 CPS1 CRB1 CREB3L2 CREBBP CREBL2 CRIM1 CRIPT CRISPLD1 CRYL1 CSGALNACT1 CSMD3 CSNK1G1 CSRP3 CST7 CSTF1 CTCF CTIF CTNNA1 CTNNA2 CTNND2 CTSD CTTN CUBN CUEDC1 CUL5 CYB561 CYFIP1 CYGB CYP2C18 CYREN CYTH3 DAAM1 DAAM2 DAB2IP DAGLB DAPK2 DCDC1 DCLK1 DCX DDX10 DENND1A DENND2A DENND2B DENND3 DFFB DHRS11 DHRSX DHX35 DIAPH2 DIAPH3 DIP2A DISC1 DLD DLG2 DLGAP3 DLGAP4 DMD DNAJB14 DNAJC11 DNHD1 DOCK3 DOK6 DPF3 DPH6 DPP10 DPP6 DROSHA DRP2 DTNBP1 DUSP16 DYNC2H1 DYTN EARS2 EBF1 ECPAS EGFL7 EGFR EGLN1 EHBP1 EHD4 EIF1B EIF2S2 EIF4E ELAVL2 ELL ELMO3 ELMOD1 ELOVL2 EMC3 EMCN EML1 EML4 EPAS1 EPB41L1 EPC2 EPHA7 EPHB1 EPHB2 ERBB4 ERC1 ERGIC3 ERICH6 ESAM ETFRF1 ETS1 EVA1A EXOG EYA1 F11R F13A1 FAIM2 FAM114A2 FAM13A FAM151B FAM184A FAM222A FAM222B FAM76A FANCA FANCI FBN1 FBN2 FBRSL1 FBXL18 FBXO15 FBXO25 FBXO3 FBXW8 FCER1G FCHSD2 FDXR FEZ1 FGD3 FGD6 FGF2 FGFR1 FGFR3 FGGY FHOD3 FMN2 FNDC11 FOXC2 FOXN2 FOXRED1 FRAS1 FREM2 FRMD4A FSTL4 FUT8 FYCO1 FYN FZD4 GAB1 GAB3 GABBR2 GABRB2 GABRB3 GAD1 GALNT10 GALNT13 GALNT15 GALNT16 GALNT17 GAREM1 GAS2 GASK1A GATA2 GATA6 GATAD2A GDE1 GDPD5 GFRA1 GGNBP2 GINS4 GLI3 GLP2R GLRA1 GLRA2 GLTP GLUD1 GMDS GNA14 GNAS GOLM2 GPATCH2 GPC5 GPD1L GPHN GPR132 GPR68 GRAMD2B GRB10 GRHL3 GRIA4 GRID2 GRIK2 GRIK3 GRIK4 GRIN2A GRM7 GSPT1 GSS GSTCD GSTO1 GTF2E2 GTF2H1 GTF2IRD1 GYS2 GZF1 H4C16 HABP2 HACE1 HBP1 HCN1 HCN4 HDAC9 HEATR1 HEATR5B HEBP1 HECA HECTD2 HECW1 HERC2 HHIP HHLA1 HIBADH HIP1 HIPK2 HIPK3 HIVEP3 HMMR HNF1B HNF4A HOMER2 HP1BP3 HPCAL1 HPGD HPGDS HPSE2 HS3ST1 HSF1 HTRA4 HUNK IFFO2 IFT38 IFT52 IFT54 IFT88 IGF1 IGSF22 IKZF1 IKZF3 IL17D IMMP1L IMMP2L INIP INO80 INPP5B INPP5F IQSEC1 IRF2 ISM2 ITCH ITFG2 ITGA11 ITGA3 ITGA9 ITSN2 JAKMIP2 JARID2 JAZF1 JMJD1C JMJD7 JPT1 KANSL1 KAT2B KAT5 KAT6A KATNB1 KCNB1 KCNC1 KCND2 KCNG2 KCNH5 KCNJ15 KCNJ3 KCNMB1 KCNN2 KCNQ2 KCNQ4 KCNV1 KCTD10 KCTD19 KDM4B KDM4C KDM6A KHDRBS2 KHDRBS3 KIAA0586 KIAA0825 KIAA1755 KIF13A KIF1C KIF26B KIF2B KLHDC4 KLHL1 KLHL8 KMO KMT2C KMT5B KNTC1 KPNA3 KSR2 L3HYPDH L3MBTL3 LAMTOR3 LCAT LDLRAD3 LDLRAD4 LGALS8 LGR4 LHX9 LIMD1 LIMK2 LIN9 LMF1 LMO1 LMO3 LONP2 LOXL2 LPAR1 LPAR2 LPCAT2 LPP LRCH1 LRP8 LRRC24 LRRC4C LRRC7 LRRC75A LRRTM4 LSM14A LTA4H LTBP1 LUM LUZP2 LVRN MACROD2 MAD1L1 MAFK MAGI1 MAN1A2 MAOB MAP1B MAP1LC3B MAP2K6 MAP3K12 MAP3K15 MAP3K20 MAPK12 MAPK14 MAPK1IP1L MAPKBP1 MARF1 MAST4 MATCAP1 MATN2 MATR3 MBP MCF2L MCF2L2 MCM3 MCM3AP MCTP2 MCUR1 ME1 MED13L MED30 MEF2B MEGF6 MEIS1 MEST METAP1 METTL22 METTL9 MFAP2 MFSD2B MGAT4B MGAT5B MIA2 MICAL3 MICU1 MID1 MIDEAS MIEF2 MIPOL1 MMP17 MMP23B MNT MOB3B MOB4 MOCOS MORF4L1 MOSMO MPHOSPH8 MPPED1 MROH6 MRPL13 MRPL38 MRPS5 MSI2 MTBP MTMR4 MTTP MXRA8 MYH7B MYL10 MYLK MYO10 MYO18B MYO9A MYOCD MYOF MYOZ2 MYT1 MYT1L NCK2 NCKAP1 NCLN NCOA1 NCOA2 NCOA5 NCOA6 NCS1 NDEL1 NDNF NECAB3 NEDD9 NEGR1 NEK10 NEK9 NELL1 NEURL1 NFIB NFYA NHEJ1 NHLRC2 NINJ2 NKAIN1 NKX3-1 NMNAT2 NOD1 NOL4 NOM1 NOXO1 NPAS3 NPAT NPHP4 NPHS1 NR5A2 NR6A1 NRK NRP2 NRXN1 NRXN3 NSD1 NSG2 NSMCE3 NTM NTN1 NTRK3 NTSR1 NYAP2 OARD1 OC90 ODAD2 ONECUT3 OPCML OPHN1 OPN4 OPTN OTOA OTOG OTOP1 OXNAD1 P2RX7 PABIR1 PACSIN2 PALM PAPPA PAPPA2 PARD3 PARD3B PARN PARP4 PARVA PAX5 PBX1 PC PCBP3 PCDH12 PCDH9 PCDHA2 PCIF1 PCLO PCNT PDE10A PDE2A PDE7A PDGFA PDHX PDLIM4 PDLIM5 PDXDC1 PEMT PFKL PGPEP1L PHACTR1 PHACTR3 PI4KA PIBF1 PIGG PIGU PIK3C2A PIK3R3 PIK3R5 PIKFYVE PKDCC PKNOX2 PLA2G10 PLA2R1 PLAC8 PLCB1 PLCB4 PLCL2 PLEKHA6 PLEKHA7 PLEKHF1 PLEKHG2 PLG PLOD2 PLPP5 PLPPR1 PLXNA2 PLXNA4 PNPLA7 PNPT1 POFUT2 POGLUT3 POLA2 POLG POLR2G POPDC1 PPFIBP1 PPIB PPIP5K1 PPP2R5A PPP2R5C PPP3CA PPP4R4 PRDM16 PRDM5 PRDM8 PRDX4 PRELID2 PREX2 PRG4 PRIMA1 PRKAR1B PRKAR2B PRKCA PRKCE PRKN PRMT3 PRR16 PRRC1 PSD3 PSMA1 PSME4 PSMG1 PTGR1 PTGS2 PTP4A3 PTPN1 PTPN9 PTPRA PTPRC PTPRK PTPRT PTPRZ1 PUM1 PXDNL QKI RAB11B RAB11FIP1 RAB11FIP4 RAB27A RAB6B RABGAP1L RABL6 RAD52 RAG2 RALA RALY RALYL RANBP17 RAP1GDS1 RAPGEF6 RAPH1 RARB RARRES1 RASGRF1 RASSF2 RBFOX1 RBPMS RCOR3 RDX RELCH RELL2 REPS2 RERG RFFL RFX6 RGL1 RGMA RGS10 RGS6 RGS7 RGS8 RHOJ RIMS4 RIT2 RMDN2 RND3 RNF135 RNF14 RNF144B RNF17 RNF19B RNF38 RNFT1 ROMO1 RORA RPA1 RPRD1B RPRD2 RPS6KA6 RPS6KC1 RRN3 RSPH14 RSPO2 RTF2 RTN4R RUNDC3A RUNX2 RUNX3 RXRA SAMD11 SAMD3 SAMD4B SARDH SATB2 SAXO5 SBF2 SBNO2 SCFD1 SCLT1 SCN1A SCUBE1 SDR42E2 SDSL SEC14L5 SEC16B SEC24B SELENOI SELPLG SEMA4F SEMA6D SENP6 SENP7 SEPTIN12 SERGEF SESTD1 SETBP1 SGCD SGCE SGSM2 SH2B2 SH2B3 SH3BP5 SH3GL3 SH3KBP1 SH3PXD2B SH3RF1 SHANK2 SHB SHC2 SHISA6 SHISA9 SI SINHCAF SIPA1L2 SKAP1 SLC15A4 SLC16A1 SLC16A5 SLC17A8 SLC22A16 SLC22A23 SLC23A1 SLC25A1 SLC25A13 SLC25A21 SLC25A3 SLC25A40 SLC2A1 SLC35D4 SLC35F3 SLC37A3 SLC39A11 SLC39A12 SLC43A2 SLC44A1 SLC45A1 SLC4A3 SLC4A7 SLC5A12 SLC60A1 SLC66A2 SLC67A2 SLC8A1 SLCO3A1 SLCO4A1 SLX9 SMAD3 SMAD9 SMAP2 SMARCAD1 SMG1 SMOC1 SND1 SNRNP25 SNTA1 SNTB1 SNX14 SNX24 SNX29 SNX30 SNX7 SOCS2 SOCS7 SOD2 SORCS1 SOX5 SOX6 SPAG16 SPAG9 SPARCL1 SPATA18 SPECC1 SPEN SPG11 SPIDR SPINDOC SPNS3 SPOCK2 SPON1 SRL SRP54 SS18 SSBP3 SSU72 ST3GAL3 ST3GAL4 ST6GALNAC3 ST8SIA2 STAB2 STAG2 STAM2 STARD8 STEAP1 STK11 STK32A STK38 STK39 STK4 STOX1 STOX2 STPG2 STRN STX16 STXBP6 SUGCT SUGP2 SULF1 SULF2 SUSD1 SV2B SWT1 SYN3 SYNE2 SYNGR3 SYNRG TAB2 TACR3 TAF4 TAPBPL TBC1D16 TBC1D22A TBC1D22B TBC1D31 TBC1D32 TBKBP1 TBX1 TCERG1L TCF12 TCF7L1 TCF7L2 TCP11L2 TDRD3 TDRD9 TDRP TEK TEKT5 TENM1 TENM4 TERT TET2 TEX11 TEX2 TGFBR2 THSD4 THSD7A THUMPD2 TIAM2 TIMP3 TLE5 TLL1 TM2D2 TMC5 TMC7 TMCC1 TMED8 TMEM114 TMEM132B TMEM132C TMEM140 TMEM14A TMEM163 TMEM214 TMEM221 TMEM237 TMEM63B TMEM9 TMEM94 TMTC1 TNFSF15 TNR TNRC6A TNS1 TNS3 TOX2 TPK1 TPRA1 TRABD2B TRAF5 TRAPPC9 TRHR TRIM16 TRIM24 TRIM28 TRIM50 TRIM66 TRMT10A TRMT10B TRPC4 TRPC4AP TRPC5 TRPC7 TRPM6 TRUB2 TSG101 TSHZ2 TSKU TSNARE1 TSPAN4 TSPAN5 TSPAN9 TSPO TSTD2 TTC1 TTC28 TTC29 TTLL10 TTLL12 TTLL8 TTN TVP23A TXNDC11 UBAP1L UBASH3A UBE2E2 UBE2E3 UBE2F UBE2QL1 UBR2 UBR3 UEVLD ULK4 UNC13C UNC5C UNC5D UNCX UQCR11 URB2 USF2 USP34 USP40 USP43 USP47 VASH2 VAV3 VCAN VCF1 VCP VDAC3 VMP1 VPS41 VPS50 VPS54 VSIG1 VTI1A VWA3A VWC2 VWC2L VWF WDR75 WLS WNT3A WSCD2 XDH XIRP2 XPO6 XYLT1 YPEL2 YTHDC2 YTHDF2 YWHAB ZBTB16 ZBTB25 ZBTB46 ZBTB47 ZBTB7C ZC3H12C ZC3H18 ZDHHC13 ZDHHC2 ZDHHC24 ZEB2 ZFAT ZFTRAF1 ZMAT4 ZMIZ1 ZMYM2 ZMYND19 ZNF385D ZNF407 ZNF524 ZNF536 ZNF831 ZNRF2

Column: 13072_2021_414_MOESM4_ESM.xlsx-Table_S4_Homer_mot-Symbol
Caption: therefore, used to identify motifs within the 6,666 differentially methylated CGIs. A total of **4**  Additional file 4: Table S4. Results of HOMER2 motif enrichment analysis of 6666 CpG islands that were differentially methylated in ventricles from 9-month-old snapping turtles exposed to normoxia (N21) or hypoxia (H10) during embryonic development. The 6666 CpG islands were compared to 1,065,536 background sequences from the snapping turtle genome
Genes (38): ARNT CRX CUX1 CUX2 E2F4 EHF ELF1 ELF3 ELF4 ELF5 ELK1 ELK4 EPAS1 ERG ETS1 ETV1 ETV2 ETV4 FLI1 FOXH1 GABPA GLI2 GSC HIF1A MYC MYNN NKX3-1 NPAS4 NR3C1 ONECUT1 PHOX2B PITX1 PROP1 SMAD4 SPDEF ZBTB33 ZEB1 ZEB2

Column: 13072_2021_Article_414.nxml--Gene_symbol
Caption: 0.002. Genes that were both differentially methylated and differentially expressed between the N21 and H**10**  Genes that were both differentially methylated and differentially expressed between ventricles from snapping turtles that were exposed to normoxia (N21) or hypoxia (H10) during embryonic developmentSTK32AMBPPNPLA7COL18A1PRDM8BRAFHN1TMEM214AGAP1DNAJC11TMEM237ARHGAP32NTMSOCS2ITGA11GRB10KIAA0368ATMNEDD9SORCS1HABP2VWA3AMOSMOTMC5JARID2THSD7APRKCACDH13APBA1FGFR3CSRP3NELL1COL15A1ALCAMCOL8A1LDLRAD4CD109CRIM1TDRPNDNFSMARCAD1ADH4TRMT10ANCOA2FHOD3SNTB1RALYLCERS4
Genes (204): ABCA5 ABRA ACTA2 ADHFE1 AGAP1 AHNAK2 ALCAM APBA1 APPL1 AQP9 ARHGAP27 ARHGEF9 ASB18 ASPM AVIL BCL7B BICD1 BMAL1 BMP10 BMPR2 BRAF C1S C21orf58 CALCR CARMIL3 CD109 CD59 CD69 CDH13 CDK17 CEACAM1 CFAP144 CFB CHMP4C CHRDL1 CLEC2D CNP CNTNAP1 COL15A1 COL18A1 COL20A1 COL3A1 COL4A6 COL8A1 COLEC10 CPT1B CRIM1 CRYAB CSRP1 CSRP3 CTNND1 CYP8B1 DNAJA2 DOCK2 ECPAS EEA1 EPDR1 ERVMER34-1 FAM169A FAM234A FCGBP FCN3 FGFR3 FHOD3 FIBCD1 FUS GCG GLRX GNA12 GNPTAB GPC3 GPNMB GPR62 GPX4 GRB10 GRK3 GZMH HABP2 HAUS1 HAUS8 HIF1A HSPB1 HSPB3 IL22 ISLR JPH4 JPT1 KCNJ11 KCNRG KHNYN KNDC1 KRT18 LANCL3 LARGE1 LDLRAD4 LGALS1 LMBR1 LRRC3B LY75-CD302 MAK MAPK9 MIB1 MIPEP MNAT1 MOB1B MOXD1 MRPS18C MUC2 MYL12A MYL7 MYOM3 MYPN NCOA2 NDNF NEDD9 NELL1 NET1 NFKBIL1 NMRK2 NOL8 NR0B2 NR1D2 NRXN2 NTM NUDT15 PAQR6 PDCD11 PDZRN3 PFDN1 PHIP PHLDA3 PITRM1 PNPLA7 POLK PPIA PPM1H PPM1L PRDM8 PRELP PRKCA PRSS12 PSPN RAB33A RBM10 RBM5 REV3L RGCC RGL2 RGL3 RHOBTB2 RHOC RINL RIPK2 RNF207 SCG2 SCN5A SCRG1 SEPTIN5 SESN3 SFRP4 SIPA1 SIRAL1 SIVA1 SLC25A10 SLC2A11 SLC8A2 SNAP29 SNTB1 SOCS2 SORBS2 SORCS1 SOWAHC SPP1 SPRYD7 SPTBN4 SUSD3 SYT11 SYT15 TACC2 TBCK TBXT TDRP TMEM51 TMEM71 TNNT2 TOP3A TPH1 TPM3 TPTEP2-CSNK1E TRAF2 TRAF3 TRIM21 TRIM27 TTLL3 TTYH1 TYK2 TYRO3 UBE2B USH1C VAPB WNT11 ZCWPW1 ZNF2 ZNF862

Column: 13072_2021_Article_414.nxml--gene_symbol
Genes (48): ADH4 AGAP1 ALCAM APBA1 ARHGAP32 ATM BRAF CD109 CDH13 CERS4 COL15A1 COL18A1 COL8A1 CRIM1 CSRP3 DNAJC11 ECPAS FGFR3 FHOD3 GRB10 HABP2 ITGA11 JARID2 JPT1 LDLRAD4 MBP MOSMO NCOA2 NDNF NEDD9 NELL1 NTM PNPLA7 PRDM8 PRKCA RALYL SMARCAD1 SNTB1 SOCS2 SORCS1 STK32A TDRP THSD7A TMC5 TMEM214 TMEM237 TRMT10A VWA3A

Column: 13072_2021_Article_414.nxml--Gene
Genes (16): CALR COL8A1 DDIT4L HIF1A HTRA3 ITGA11 MIPEP MNAT1 NCOA2 PFKFB1 PPIA SCN5A SNTB1 TNNT2 TPM3 WNT11

Column: 13072_2021_414_MOESM3_ESM.xlsx-Supplementary_Table_4_Homer_mot-Symbol
Caption: between N21 and H10 groups. Proximal promoters (− 1000 bp to TSS) of the 44**3**  Additional file 3: Table S3. Results of HOMER2 de novo motif enrichment analysis of promoters from 443 genes that were affected by oxygen concentration during embryogenesis (Table 2), the oxygen concentration by age interaction (Table 3), and/or those genes that differed between ventricles from turtles that had normal-sized vs. enlarged hearts relative to their body size (Table 4)
Genes (32): ATF1 BARHL2 BCL6 CEBPB DDIT3 EBF1 IRF6 KLF10 KLF15 MEIS1 MEIS2 MTF1 MYBL1 MYF6 NFIX NKX1-1 NR1D1 PLAGL1 POU5F1 PRDM1 RREB1 RUNX3 RXRA SIX6 SOX13 TBP ZBTB12 ZBTB14 ZBTB7A ZBTB7B ZNF711 ZNF768
